Paper: PMC10236156
Gene lists read by software from the paper's tables and supplementary files (Rummagene). Names were converted to human gene symbols, whatever the organism studied; row order is not kept.

Column: cd-22-0939_supplementary_figure_2_suppsf2.pdf-0-PC2_6_UB_XvNa1r1iance
Caption: Transcriptomic and functional characterization of LSC-like cells  Click here for additional data file
Genes (10): MPEG1 NINJ1 CLEC17A STX11 SIGLEC9 LYZ GPBAR1 SIRPB1 HBEGF MARCO

Column: cd-22-0939_supplementary_figure_2_suppsf2.pdf-0-Unnamed_3
Caption: Transcriptomic and functional characterization of LSC-like cells  Click here for additional data file
Genes (9): IL1RN SLC11A1 C1QA S100A9 S100A12 G0S2 CTSS FGR S100A8

Column: cd-22-0939_supplementary_figure_2_suppsf2.pdf-0-TREX1
Caption: Transcriptomic and functional characterization of LSC-like cells  Click here for additional data file
Genes (14): CD14 CD300E CTSB FKBP15 PLBD1 FGL2 PSAP WARS1 ATP6V0D1 VCAN HK3 LGALS3 FCN1 PILRA

Column: cd-22-0939_supplementary_figure_2_suppsf2.pdf-0-Unnamed_4
Caption: Transcriptomic and functional characterization of LSC-like cells  Click here for additional data file
Genes (8): TYMP MAFB LRRC25 HMOX1 APOBEC3A C5AR1 LILRA6 LILRA5

Column: cd-22-0939_supplementary_figure_2_suppsf2.pdf-0-TBC1D8
Caption: Transcriptomic and functional characterization of LSC-like cells  Click here for additional data file
Genes (13): SCIMP CEACAM3 SLC43A2 C5AR2 SMIM24 PTPRCAP FPR1 COBL ZNF385A PLA2G7 CHRDL1 FOLR3 ITPK1

Column: cd-22-0939_supplementary_tables_1-7_suppst1.xlsx-Supplementary_Table_6-Supplemental_Table_6_Antibody_panel
Caption: 7 Tables showing: molecular and clinical patient data, cell line info, antibody panels and overview of assays used  Click here for additional data file
Genes (9): FCGR1A PTPRC MCL1 CD34 NCAM1 GYPA ADGRG1 CD19 CD33
